Paper: PMC5535897
Gene lists read by software from the paper's tables and supplementary files (Rummagene). Names were converted to human gene symbols, whatever the organism studied; row order is not kept.

Column: ijms-18-01404.nxml--Symbol
Caption: as intellectual disability-associated genes by exome sequencing with patients’ samples [11,12,13,14] (Figure 1b and **Table 2**)  Neurodevelopmental disorders caused by mutations in histone methylation-related genesNSD1KMT2D KDM6AKDM1AKMT2B, KMT2C EHMT1ORC1KDM5CPHF21ASETD1APHF8EZH2KMT2ANSD2
Genes (43): ASH1L, DOT1L, EHMT1, EHMT2, EZH1, EZH2, KDM1A, KDM2A, KDM2B, KDM3A, KDM3B, KDM4A, KDM4B, KDM4C, KDM5A, KDM5C, KDM6A, KDM6B, KMT2A, KMT2B, KMT2C, KMT2D, KMT5A, KMT5B, KMT5C, NSD1, NSD2, NSD3, ORC1, PHF2, PHF21A, PHF8, RIOX1, SETD1A, SETD1B, SETD2, SETD3, SETDB1, SETMAR, SMYD2, SUV39H1, SUV39H2, UTY

Column: ijms-18-01404.nxml--Gene
Genes (10): EZH2, KDM1A, KDM5C, KMT2A, NSD1, NSD2, ORC1, PHF21A, PHF8, SETD1A
